Source: Rummagene, which extracts columns of genes from supplementary tables. Genes are given as human symbols even where the study used another organism, and not in the table's order.

Genes (24): PLIN1, IL6, SREBF1, CEBPA, IL1B, FASN, CPT2, G0S2, ATP6V1A, SCD, UCP2, SERPINE1, ADIPOQ, CD68, CS, ANGPTL4, NDUFA1, LIPE, CCL2, LPL, PNPLA2, FABP4, NDUFB5, LEP
Column: 41366_2026_2117_MOESM1_ESM.docx-0-Gene

Paper: PMC13722586
